Source: Rummagene, which extracts columns of genes from supplementary tables. Genes are given as human symbols even where the study used another organism, and not in the table's order.

Genes (21): ABCC4, ACSL3, ADAM7, CD200, EAF2, ELL2, FKBP5, GLRA2, GNMT, HERC3, KLK2, MAF, MAN1A1, MAPRE2, MED28, NKX3-1, NNMT, PTGER4, TMPRSS2, TNK1, ZBTB10
Column: 41391_2021_431_MOESM6_ESM.docx-0-Unnamed_0
Caption: Supplemental Table 2

Genes (20): ACAT2, ARV1, CYP51A1, DHCR24, DHCR7, EBP, FDFT1, HMGCS1, HSD17B7, LBR, LSS, MSMO1, MVD, MVK, NSDHL, PLPP6, PMVK, SC5D, SQLE, TM7SF2
Column: 41391_2021_431_MOESM7_ESM.docx-0-Unnamed_0
Caption: Supplemental Table 3

Paper: PMC9385470
